Paper: PMC11728919
Source: Rummagene, which extracts columns of genes from supplementary tables. Genes are given as human symbols even where the study used another organism, and not in the table's order.

Column: supplementary_materials.pdf-0-Gene
Genes (13): C16orf54, CLIC2, FIBIN, GASK1B, IFI16, IRAG2, ITGA4, MNDA, PDGFD, PRR15, ST8SIA4, TMT1B, TNFSF10

Column: supplementary_materials.pdf-1-MCC; supplementary_materials.pdf-1-MNC; supplementary_materials.pdf-1-Degree
Genes (15): C16orf54, CLIC2, FIBIN, GASK1B, IFI16, IRAG2, ITGA4, MIER3, MNDA, PDGFD, PRR15, ST8SIA4, TMT1B, TNFSF10, ZBTB6

Column: supplementary_materials.pdf-1-Closeness; supplementary_materials.pdf-1-Radiality; supplementary_materials.pdf-1-EPC
Genes (15): C16orf54, CLIC2, FIBIN, GASK1B, IFI16, IRAG2, ITGA4, MNDA, PABPC5, PDGFD, PRR15, RDX, ST8SIA4, TMT1B, TNFSF10

Column: supplementary_materials.pdf-1-Stress
Genes (15): C16orf54, CLIC2, FIBIN, GASK1B, IFI16, IRAG2, ITGA4, MNDA, PDGFD, PRR15, RDX, ST8SIA4, TMT1B, TNFSF10, ZBTB6
